Gene lists read by software from the paper's tables and supplementary files (Rummagene). Names were converted to human gene symbols, whatever the organism studied; row order is not kept.

Genes (9): ABCA1, ABCB4, ABCB6, ABCC1, ABCC4, ABCC6, ABCC9, ABCG1, ABCG4
Column: molecules-22-00589.nxml--ABC_Transporter
Caption: mice points to an important role of ABCC9 in the regulation of vascular tone (**Table 1**)  Adenosine triphosphate (ATP)-binding cassette (ABC) transporters involved in pathophysiology of cardiovascular diseases (CVD)ABCA1ABCB4ABCB6ABCC1ABCC4ABCC6ABCC9ABCG1ABCG4ABCG5/G8

Paper: PMC6154303
